Paper: PMC9587045 (part 2 of 3)
Source: Rummagene, which extracts columns of genes from supplementary tables. Genes are given as human symbols even where the study used another organism, and not in the table's order.

Column: 41467_2022_34005_MOESM4_ESM.xlsx-Fig4c_7b_11-ASC_OTAU_VEHICLE_21_DIV3D_DIFFERENTIAL_GENE_EXPRESSION_RESULTS; 41467_2022_34005_MOESM4_ESM.xlsx-Fig4c_7b_11-Unnamed_6
Genes (912): AAK1 ABCF1 ABHD17A ACADM ACAP2 ACBD5 ACKR3 ACO2 ACTN4 ACTR6 ACVR2B ADCYAP1R1 ADD3 ADGRB3 ADGRV1 ADPRS AFDN AGTRAP AHCYL1 AHI1 AIF1L AIG1 AIMP1 AKAP11 AKAP12 AKAP6 AKIRIN2 ALDH7A1 ALDH9A1 ALG5 ALKBH7 AMD1 ANKRD11 ANKRD17 ANKRD26 ANKRD46 ANKS3 ANXA7 AP1AR AP2A1 APRT ARF5 ARFIP2 ARFRP1 ARHGDIA ARID1B ARID4A ARID4B ARIH2 ARL13B ARL4A ARL4C ARL6IP4 ARMC1 ARMCX6 ARPC1A ARPC4 ASAH1 ASAP1 ASB8 ASCC1 ASCL1 ASPH ATF6B ATF7IP ATM ATP1A1 ATP1A2 ATP1B2 ATP5F1D ATP5F1E ATP5ME ATP5PB ATP6AP1 ATP6V0E2 ATP6V1E1 ATPAF1 ATXN2 AUP1 AURKAIP1 B2M B4GAT1 BABAM1 BAIAP2 BAZ1A BBC3 BBIP1 BBLN BBOX1 BCAN BCAS2 BDP1 BFAR BIRC2 BLVRB BMERB1 BMP2K BMP7 BNIP3L BOD1L1 BRD10 BRWD1 BTBD10 BTG2 C11orf96 C12orf57 C12orf76 C14orf119 C1GALT1 C1orf21 C1orf54 C3orf38 C6orf89 CA12 CAB39 CACHD1 CACYBP CADM2 CALR CAMK2N1 CAMSAP2 CAND1 CAT CBL CBR4 CBX3 CBX4 CBY1 CCDC124 CCDC174 CCDC28B CCDC43 CCDC47 CCDC6 CCNB1IP1 CCND1 CCND2 CCNG2 CCNH CCNL1 CCNL2 CCSER2 CD24 CD2BP2 CD320 CD46 CD63 CD81 CD99 CDC16 CDC26 CDC73 CDKN1A CDKN1C CDO1 CENPV CENPX CEP15 CEP57 CFAP36 CHCHD3 CHD2 CHD7 CHMP1B CHMP4B CHORDC1 CIMAP3 CIRSR CITED2 CLASP2 CLDND1 CLIC1 CLINT1 CLIP1 CLK1 CLPX CLU CMAS CMBL CMC2 CNR1 COMMD3 COMMD7 COPB2 COPS4 COPS5 COTL1 CPEB4 CPNE1 CRELD2 CRIPT CROT CRY1 CSNK1E CSNK2A2 CSRNP3 CST3 CTBP1 CTNND2 CTSL CXCR4 CYB5A CZIB DAG1 DALRD3 DCAF13 DCBLD2 DCK DCX DDAH1 DDRGK1 DDX21 DDX42 DECR1 DENND10 DHCR7 DHRS3 DHRS7 DHX40 DIPK1C DIS3 DMAC1 DNAAF4 DNAJB1 DNAJB11 DNAJB14 DNAJB2 DNAJB9 DNAJC19 DNAJC3 DNAJC8 DNASE2 DNMT1 DNTTIP1 DNTTIP2 DPH3 DPM2 DTX4 DUSP12 DUSP14 DUSP16 E2F5 ECHDC1 ECI1 EDNRB EEF1A2 EEF1B2 EEF1E1 EEPD1 EFCAB14 EGLN1 EHMT2 EID2 EIF2AK1 EIF2S2 EIF3I EIF3J EIF4G3 ELAVL3 ELOF1 EMC7 EMC8 EPC1 ERBIN ERG28 ERGIC2 ERLEC1 ERP44 ETFA EVL EXOSC8 EXTL2 EZR FADS1 FAM171B FAM174C FAM181B FAM50A FASTK FAT1 FBXL5 FBXO22 FDFT1 FDPS FEM1B FERMT2 FEZ1 FGFR3 FH FHL1 FKBP1A FLNA FNBP4 FNIP1 FSD1L FUBP1 FUBP3 FXYD6 FYRD1 GABBR2 GAMT GAN GATM GCSH GET1 GGNBP2 GJA1 GLIPR2 GMPS GNAO1 GNAQ GNL1 GNPDA1 GNPTG GOLM1 GPATCH2L GPATCH8 GPC4 GPR155 GPSM2 GRID2 GRINA GRSF1 GSPT2 GTF2B GYPC H1-10 H1-4 H2AC25 H2AC6 H4C3 HACD3 HARS1 HAT1 HAUS1 HBS1L HDAC3 HDDC2 HERC2 HERC4 HES4 HES6 HLA-A HLTF HMG20B HMGB2 HMGCS1 HMGXB4 HS2ST1 HSD17B12 HSP90AA1 HSP90AB1 HSPA13 HSPA1B HSPB1 HSPD1 HSPH1 HTRA1 HUWE1 HYAL2 ICE1 IDH2 IDI1 IER2 IER5 IER5L IFI16 IFI44L IFT27 IFT81 IGF2BP3 IGF2R IGFBP2 ILF3 ILK IMMP1L IMP3 IMP4 IMPDH2 INTS6 IP6K2 IQGAP2 IRF2BP2 IRX5 ISCA2 ISOC2 JMJD1C JUNB KCNQ2 KCTD12 KDELR1 KDELR2 KEAP1 KIF1A KIF5A KLHL24 KLHL5 KMT2A KYAT3 LAMP1 LAPTM4A LARS1 LBR LCOR LGALS3BP LIN7C LITAF LMO3 LONP2 LPAR4 LPIN2 LRP1 LRPPRC LRRC58 LRRN2 LRRN3 LSM12 LSM5 LYRM1 LYSET M6PR MAD2L2 MAF1 MAGI1 MAGT1 MAN1A2 MAP3K13 MAPK8IP1 MARK3 MASP1 MBIP MCUR1 MED11 MED31 MED6 MEIS2 METTL5 MFGE8 MGST1 MIA3 MICOS10 MID1 MIEN1 MIER1 MINDY2 MLC1 MLEC MLST8 MOB4 MPDU1 MPHOSPH10 MPHOSPH6 MPHOSPH8 MPRIP MRFAP1L1 MRPL1 MRPL10 MRPL21 MRPL28 MRPS12 MRPS14 MRPS15 MRPS16 MRPS18B MRPS35 MRTO4 MSL1 MSN MSRB2 MT-ATP8 MT-ND2 MT-ND3 MT-ND6 MTF2 MTFR1L MTPN MTSS1 MVD MXD4 MYDGF MYG1 MYO10 NAA15 NAE1 NAGK NAP1L3 NAPA NAXE NCAN NDFIP2 NDRG2 NDUFA9 NDUFB6 NDUFS4 NECAP1 NECAP2 NEFL NFIA NFIB NIN NIPBL NKAIN4 NOC2L NOLC1 NOTCH1 NOVA1 NPC2 NRBP1 NRCAM NRDC NRXN1 NSMCE3 NSRP1 NTM NTPCR NUCLEOLIN NUDC ODF2L OPHN1 OS9 OTUB1 OXLD1 P4HB PA2G4 PABPC1 PACC1 PAG1 PAK1IP1 PALLD PALS1 PARL PBX3 PCBD1 PCBP4 PCDH7 PCF11 PCMT1 PCMTD1 PCMTD2 PDIA4 PDLIM5 PEA15 PET100 PEX19 PFDN6 PGP PHAX PHC2 PHF23 PHF5A PHGDH PHIP PIAS1 PIK3R3 PIR PITPNA PJA1 PKIA PKIG PKM PKN1 PLCG2 PLEKHB2 PLEKHJ1 PLK2 PLPP5 PLTP PMP2 PMPCA PNPLA8 POLD2 POLDIP2 POLR2B POLR2C POLR2I POLR2K POLR3GL POU3F3 POU3F4 PPCS PPIL4 PPIP5K2 PPM1B PPP1R11 PPP1R12A PPP2R2B PPP2R5C PPP3CA PRAF2 PREPL PREX1 PRKAG1 PRRC2A PRTFDC1 PSMB2 PSMC2 PSMD10 PSMD4 PSMD8 PSME1 PSME2 PSMG1 PSMG3 PSMG4 PTEN PTGDS PTK2 PTN PTP4A2 PTPRN2 PTX3 PUS7L PWP1 QTRT1 RAB14 RAB31 RAB32 RAB5IF RAB6A RAB8A RABEP1 RAF1 RALGAPA1 RALGPS2 RASAL2 RB1 RBBP7 RBCK1 RBFOX2 RBIS REEP1 REEP3 REEP5 RER1 REV3L REXO2 RFC1 RFX3 RGS20 RHEB RIC3 RIC8A RIT1 RMDN1 RNF10 RNF13 RNF180 RNF19A ROCK1 RPL17 RPL37 RPL37A RPL39 RPN1 RPS21 RPS27 RPS28 RPS29 RRAGA RRAGC RRAGD RRP15 RSBN1 RSBN1L RTCB RTL8A RTRAF RUFY2 RWDD1 S100A16 S1PR1 SAFB2 SAMM50 SAP30BP SC5D SCAMP2 SCRG1 SDHA SDHAF2 SELENOP SELENOT SERINC2 SERPINE2 SETD2 SETX SF3A3 SF3B2 SFPQ SFRP1 SFRP2 SFT2D1 SH3BP4 SHPRH SIKE1 SIRT2 SIVA1 SLC1A4 SLC25A11 SLC38A2 SLC39A6 SLC44A1 SLC6A8 SLU7 SMAD4 SMARCAD1 SMARCC2 SMARCD1 SMC3 SMC5 SMOC1 SMPD1 SNAPC3 SNRNP25 SNRNP27 SNRPA SNRPD3 SNX27 SNX5 SOX1 SOX3 SOX4 SOX6 SPAG9 SPART SPAST SPATS2L SPCS2 SPNS1 SPON1 SPPL3 SPRED1 SPTAN1 SQLE SRFBP1 SRI SRP54 SRPK2 SRPRB SRRM2 SRSF11 SRSF6 SRSF7 SRSF8 SRSF9 SSBP2 SSR3 SSU72 ST8SIA1 STAMBP STAT3 STIP1 STMN2 STOX2 STRBP STX8 STXBP3 SUCLA2 SUMF2 SUPT4H1 SUPT5H SURF1 SYAP1 SYNE1 SYPL1 SZRD1 TACC1 TAF10 TAF9 TAGLN3 TANK TAOK3 TATDN1 TBL1XR1 TCEAL1 TCEAL3 TCF7L1 TECR TET2 TFDP2 TFPI THAP12 THRAP3 THYN1 TIMM50 TIMM9 TIMMDC1 TIMP1 TJP1 TM2D2 TM7SF3 TM9SF2 TMED1 TMED2 TMED3 TMEM126A TMEM129 TMEM147 TMEM167B TMEM18 TMEM218 TMEM222 TMEM242 TMEM263 TMEM33 TMEM47 TMEM50B TMEM59L TMEM87A TMEM98 TMEM9B TMOD2 TMOD3 TMPO TMX2 TMX4 TNC TNFRSF1A TNRC6A TOB1 TOX3 TOX4 TPM4 TPP1 TRIM13 TRIM24 TRIM27 TRIM28 TRIM8 TRPS1 TSG101 TSLIG1 TSLIG3A TSN TSPAN12 TSPAN18 TSPYL4 TSR3 TTC1 TTC19 TUT4 TXNDC15 TXNIP UBA1 UBAC2 UBC UBE2D1 UBE2E1 UBE2J1 UBE2Q2 UBR5 UBTF UBXN7 UFD1 UNC119 UPF3B UQCRC1 URM1 UROS USP15 USP16 USP22 USP3 UTP11 VCAM1 VCAN VEZT VOPP1 VPS13C VPS25 VPS4A VPS51 VPS72 WAPL WBP11 WBP4 WDR1 WDR18 WDR6 WDR73 WSB2 WTAP XRCC5 XRN2 YARS1 YBX3 YPEL5 YWHAG YWHAH ZBTB35 ZC2HC1A ZC3H13 ZC3H15 ZC3H6 ZC3H7A ZCCHC10 ZDHHC4 ZFPL1 ZFPM1 ZMIZ1 ZMYM2 ZNF106 ZNF195 ZNF226 ZNF254 ZNF397 ZNF431 ZNF580 ZNF593 ZNF704 ZNF738 ZNF830 ZSWIM6

Column: 41467_2022_34005_MOESM4_ESM.xlsx-Fig4c_7b_12-ASC_OTAU_PU_21_DIV3D_DIFFERENTIAL_GENE_EXPRESSION_RESULTS; 41467_2022_34005_MOESM4_ESM.xlsx-Fig4c_7b_12-Unnamed_6
Genes (1529): AAMP AARS1 ABCD4 ABCE1 ABHD14A ABHD17A ABT1 ACAD8 ACADVL ACAT2 ACBD3 ACBD5 ACSL3 ACTR1A ADAR ADD1 ADGRL3 ADGRV1 ADK ADSS2 AEBP1 AFDN AGL AGO1 AGPAT1 AGPAT5 AHCY AIF1L AIMP1 AKAP11 AKAP12 AKAP13 AKAP6 AKAP9 AKIRIN2 AKR1B1 AKR7A2 AKT1 AKTIP ALCAM ANAPC11 ANGEL2 ANKIB1 ANKLE2 ANKRA2 ANKRD13D ANP32A ANTKMT ANXA6 ANXA7 AP1G1 AP1S1 AP2A1 APBA2 APBB2 APLP1 APOOL APPL1 APRT APTX ARB2A ARCN1 ARF5 ARF6 ARFGAP2 ARHGAP12 ARHGAP35 ARHGDIA ARID1B ARID2 ARID4B ARIH1 ARK2C ARL13B ARL14EP ARL4C ARL6IP6 ARMC8 ARMH4 ARPC4 ARVCF ASCC3 ASCL1 ASPH ASPSCR1 ATAT1 ATF4 ATF7IP ATG4B ATM ATMIN ATP1A2 ATP1B1 ATP1B3 ATP2C1 ATP5F1B ATP5PD ATP6V0E1 ATP6V1A ATP6V1B2 ATPAF1 ATRAID ATXN2 ATXN7L3B AURKAIP1 AZI2 AZIN1 B4GALNT4 B4GAT1 BAG6 BAIAP2 BAX BAZ2B BBC3 BBIP1 BCAN BCAP29 BCHE BET1 BFAR BIRC6 BLOC1S1 BLOC1S2 BLOC1S4 BLOC1S6 BLTP1 BLVRB BMP7 BOC BPGM BRD1 BRD8 BRK1 BROX BSDC1 BTBD1 BTG2 BZW2 C11orf96 C12orf76 C14orf119 C14orf132 C1GALT1 C1GALT1C1 C1orf122 C1orf54 C5orf15 C5orf24 C8orf33 CACHD1 CACYBP CALD1 CALU CAMK2D CAMK2G CAMK2N1 CAMLG CAMSAP2 CAP1 CAPRIN1 CARS2 CASC3 CASD1 CAST CAT CBL CBR1 CBX4 CCAR2 CCDC112 CCDC124 CCDC137 CCDC14 CCDC184 CCDC25 CCDC47 CCDC82 CCN2 CCNC CCND2 CCNH CCNL2 CD164 CD24 CDC26 CDC40 CDC42 CDC5L CDH4 CDK10 CDK12 CDK5RAP3 CDKN1B CDKN1C CDKN2AIP CDKN2D CDO1 CDV3 CEBPZ CELSR2 CENPV CENPX CEP126 CEP162 CEP20 CEP41 CEP78 CEP89 CEP97 CFAP20 CFAP410 CFAP97 CHCHD10 CHCHD5 CHD1 CHD4 CHD6 CHD8 CHMP1B CHN1 CHP1 CHST3 CIAO2A CIB1 CIBAR1 CIRSR CKAP4 CKB CKS2 CLDN12 CLDND1 CLINT1 CLK1 CLN5 CLPP CLU CMTM6 CNDP2 CNOT2 CNOT6L CNR1 CNTFR COG4 COIL COMMD3 COPA COPS2 COPS6 COQ9 CORO1B CORO1C COX14 COX15 COX4I1 COX5B COX6A1 COX7A2L COX7B COXFA4 CPD CPNE2 CPNE3 CRB2 CREBBP CREBRF CRIP2 CRIPT CRMP1 CRNKL1 CROT CRYZL1 CSKMT CSNK1D CSNK1E CSNK1G2 CSNK1G3 CSNK2A2 CSNK2B CST3 CSTF2T CSTF3 CTBP1 CTDNEP1 CTNNB1 CTSB CTXN1 CUL1 CUL3 CWC15 CWC25 CWC27 CWF19L2 CYB5B CYB5R3 CYRIB CYTH2 DALRD3 DAP3 DBN1 DCBLD2 DCK DCLK2 DCTPP1 DCXR DDB1 DDT DDX1 DDX21 DDX23 DDX24 DDX27 DDX39A DDX39B DDX42 DDX46 DDX52 DDX56 DEAF1 DENND5B DESI2 DGCR2 DHRS3 DHRS7 DHX15 DHX29 DHX30 DHX36 DHX40 DIXDC1 DKC1 DLG1 DLGAP4 DMAC1 DMAC2 DMAC2L DMWD DNAH7 DNAJA2 DNAJB1 DNAJB4 DNAJB9 DNAJC1 DNAJC21 DNAJC24 DNAJC9 DNAL1 DNER DNMT3A DNPH1 DNTTIP2 DOK5 DPCD DPF2 DPH3 DPH7 DPM2 DPYSL4 DPYSL5 DRAXIN DRC9 DSTN DTD1 DTX4 DTYMK DYNC1H1 DYNC1LI1 DYNC2I1 DYNLL2 DYNLRB1 DYRK1A E2F5 ECHS1 ECI1 EDIL3 EDRF1 EEF1A2 EEF2 EFCAB14 EFNB1 EHMT1 EID2 EIF1AY EIF2AK1 EIF2S2 EIF3D EIF3L EIF4E EIF4G3 EIF5B EIF6 ELAVL2 ELAVL3 ELOF1 ELP4 EMC1 EMC2 EMC4 EMC7 EMD EN2 ENDOV ENOPH1 ENSA ENY2 EPB41 EPC2 EPHA4 EPHB1 EPRS1 EPS15 EPS8 ERBB2 ERBB4 ERBIN ERCC6L2 ERI3 ERICH1 ERLEC1 ERLIN2 ERV3-1 ETFRF1 EVL EWSR1 EXOC7 EXOSC1 EXOSC6 EXOSC7 EXOSC8 EXTL2 EZR F2R FABP7 FADS2 FAM107B FAM161A FAM171B FAM174A FAM174C FAM177A1 FAM181A FAM199X FAM204A FAM50A FAR1 FASTK FAT3 FBXL3 FBXL5 FBXO11 FBXW11 FBXW5 FBXW7 FEM1B FERMT2 FGFR1 FGFR1OP2 FGFR3 FIBP FJX1 FKBP2 FMN2 FOS FOXK1 FRG1 FSAF1 FSD1L FSIP2 FSTL5 FTH1 FTL FUNDC1 FUS FUT8 FXR1 FXYD6 FYN FYRD1 FYTTD1 FZD1 FZD2 FZD7 G2E3 G6PC3 GABARAPL1 GAPDH GAR1 GCFC2 GDF11 GDI1 GGA1 GGPS1 GHITM GIGYF2 GJA1 GLB1 GLTP GLUD1 GMPR2 GNAO1 GNB2 GNG12 GNG2 GNPAT GNPDA1 GNPTAB GOLGA3 GOLGA4 GOLM2 GOLT1B GOPC GORASP2 GPAA1 GPATCH11 GPC1 GPC6 GPR155 GPRC5B GRB2 GREB1L GRHL1 GRID2 GRINA GSK3B GSTA4 GSTK1 GSTP1 GTF3A GTF3C1 GTF3C5 H2AC25 H2AC6 H2AX H3-3A HABP4 HAGH HAPSTR1 HARS1 HBS1L HCFC1 HDAC1 HDAC2 HDAC3 HDHD2 HDIP1 HECTD2 HERC2 HERPUD1 HERPUD2 HES4 HES5 HES6 HIKESHI HINT1 HINT3 HIPK2 HM13 HMGB2 HMGB3 HMGCR HMGXB3 HMGXB4 HNRNPA1 HNRNPH1 HNRNPL HPF1 HRAS HSD17B12 HSD17B4 HSDL1 HSDL2 HSF1 HSP90AA1 HSPA13 HSPA4L HSPA9 HSPB1 HSPD1 HSPE1 HTATSF1 IBTK ID2 IDH1 IDH3B IER2 IER5 IFI27L2 IFNAR1 IFNGR1 IFRD1 IFT22 IFT27 IFT88 IGDCC3 IGF1R IGF2BP2 IGF2BP3 IGFBP2 IK ILF2 ILKAP IMMP1L IMP3 IMP4 IMPACT INA INO80D INPP5F INTS11 INTS3 INTS6 IP6K2 IPO7 IQCK IREB2 IRF2BP2 IRX5 ISCA2 ISOC2 IST1 ITGB1 ITGB8 ITM2B ITPA JAK1 JAKMIP2 JPT1 JUN KAT2A KAT6A KATNBL1 KCMF1 KCNQ2 KCTD12 KDM3B KIAA0232 KIAA1143 KIAA1191 KIF1A KIF2A KIFAP3 KLHL23 KLHL28 KLHL5 KLHL7 KMT2C KMT2E KNOP1 KPNA2 KPNA6 LAMP2 LAMTOR2 LAMTOR4 LANCL1 LARP7 LBR LCOR LEO1 LEPROT LGALS3BP LGMN LGR4 LIAS LIFR LIMD2 LITAF LIX1 LMAN1 LMAN2 LMNA LONP1 LONP2 LRCH3 LRRC40 LRRC41 LRRC4B LRRC58 LRRC7 LRRCC1 LRRFIP2 LRRIQ1 LRRN1 LRRN2 LSM1 LSM10 LSM12 LUZP2 LYPLA1 LYPLAL1 LYRM2 LZIC MACROH2A2 MAD2L2 MAGED1 MAGI1 MAGT1 MAML2 MANF MAP2K6 MAP3K2 MAPK6 MAPKAP1 MASP1 MAT2A MAZ MBD5 MBOAT2 MBTPS1 MCRS1 MDFI MDFIC MDH1 MDM4 MED11 MED13L MED25 MED31 MED4 MED6 MEIS3 METTL26 METTL2A METTL3 METTL5 MEX3A MFAP1 MFF MICOS13 MID1 MIDN MIER1 MIF MIIP MITD1 MKRN2 MLF1 MLF2 MLH1 MLH3 MLLT10 MLLT11 MMP15 MN1 MNAT1 MOCS2 MON2 MPC1 MPDZ MPHOSPH10 MPHOSPH6 MPLKIP MRFAP1 MRPL1 MRPL12 MRPL14 MRPL17 MRPL2 MRPL20 MRPL34 MRPL35 MRPL42 MRPL45 MRPL49 MRPL9 MRPS11 MRPS15 MRPS25 MRPS26 MRPS27 MRPS35 MRPS5 MSI1 MSMO1 MSN MSRB2 MT-ATP6 MT-CO3 MT-CYB MT-ND1 MT-ND2 MT-ND4 MT-ND6 MT2A MTA1 MTERF4 MTF2 MTMR4 MTPN MTX1 MTX3 MVD MXD4 MYH10 MYL12A MYL12B MYO6 MZT1 N4BP2 NAA20 NAA25 NAGK NAP1L1 NAPG NARF NAV2 NBN NCALD NCAN NCK1 NCK2 NCOA4 NCOR1 NCSTN NDFIP2 NDRG2 NDUFA13 NDUFA3 NDUFA5 NDUFA6 NDUFAF3 NDUFAF4 NDUFB1 NDUFB9 NDUFC1 NDUFS5 NECAP1 NECAP2 NEK4 NELFCD NELL2 NES NFE2L1 NFE2L2 NFIA NFIB NGDN NICOL1 NIFK NIN NIPBL NKAIN4 NKAP NKIRAS2 NKX6-2 NLGN2 NMD3 NME7 NNT NOC2L NOLC1 NOSIP NOTCH1 NOVA2 NPC2 NPHP1 NR2F1 NR2F6 NRAS NREP NRXN1 NSD2 NSFL1C NSL1 NT5C NUB1 NUDT16 NUDT3 NUDT4 NUFIP1 NUMA1 NUMB NUP107 NUP62 NUTF2 OAZ2 ODR4 OLA1 ORAI2 ORC3 OSBPL1A OXA1L P3H4 P4HA1 P4HTM PABPC1 PABPN1 PACC1 PAG1 PAK2 PALLD PALM PALS1 PAN3 PANK3 PARP1 PATZ1 PAX6 PAXBP1 PBDC1 PBXIP1 PCBP2 PCDH17 PCDH18 PCDH7 PCDH8 PCDHB2 PCLO PCMT1 PCMTD2 PCSK1N PDAP1 PDCD10 PDCD4 PDE1A PDHB PDIA4 PDIA6 PDLIM7 PDPN PDS5B PEF1 PEG10 PEPD PEX19 PFN1 PGD PGGT1B PGLS PGM3 PGRMC1 PHAX PHB2 PHC2 PHC3 PHF20 PHIP PHKB PHLDA3 PHLPP1 PHYH PI15 PIBF1 PIDD1 PIGT PIGX PIK3C2A PIK3C2B PIK3R3 PINK1 PIR PITPNB PJA1 PKIG PKM PKN1 PLAAT3 PLEKHA5 PLK2 PLP1 PLPPR3 PLRG1 PLXNB2 PMPCA PMVK PNMA2 PNMA8A PNPLA8 PNPT1 PNRC1 PODXL2 POGZ POLD3 POLDIP2 POLK POLR1F POLR2B POLR2E POLR2H POP5 POP7 POR POU3F2 POU3F4 PPA1 PPCS PPFIA1 PPHLN1 PPIL1 PPIP5K2 PPM1L PPME1 PPP1CA PPP1CC PPP1R10 PPP1R14B PPP1R15A PPP1R7 PPP2CB PPP2R2B PPP2R3C PPP2R5C PPP3R1 PPP4C PPP6R3 PQBP1 PRCP PRDM2 PRDM8 PRELID3B PRKAB2 PRKAR1A PRKAR2B PRMT1 PRMT2 PRP4K PRPF3 PRPF38A PRPF4 PRPF8 PRPSAP1 PRRC2A PRTG PSAP PSD3 PSMA7 PSMB7 PSMC5 PSMD1 PSMD11 PSMD14 PSME1 PSMG1 PTBP2 PTCD3 PTCH1 PTGES3 PTGR2 PTK2 PTMS PTN PTOV1 PTPN12 PTPN4 PTPRZ1 PTRHD1 PURB PUS7L QPRT QSER1 R3HCC1 R3HDM2 RAB10 RAB21 RAB22A RAB31 RAB6A RAB6B RAB8A RAB8B RABEP1 RABL6 RAD17 RAD21 RALBP1 RALGPS2 RALY RAP1A RARS1 RARS2 RASA4 RASAL2 RBFA RBM17 RBM22 RBM33 RBM4 RBM42 RBM5 RBM7 RBMX RBMX2 RBMXL1 RBSN RCN1 RCOR3 RDX REEP5 REPIN1 RER1 REST RFC1 RFK RFX4 RGCC RGMA RGMB RIMKLB RIOK3 RMDN1 RMDN3 RMP64 RNF11 RNF114 RNF126 RNF13 RNF130 RNF141 RNF167 RNF168 RNF169 RNF214 RNMT RNPS1 ROMO1 RP9 RPE RPGR RPL13A RPL23 RPL27A RPL31 RPL36A RPL38 RPL4 RPLP2 RPS10 RPS11 RPS20 RPS3 RPS8 RRAGB RRN3 RRP15 RRP1B RSRC1 RSRP1 RTN4 RUFY3 RUVBL1 SAE1 SAFB2 SALL2 SAMD4B SAMD8 SAP30BP SAR1B SART3 SASH1 SBK1 SBNO1 SC5D SCAF11 SCAMP2 SCAMP4 SCD5 SCG3 SCRIB SCRN3 SCYL2 SDAD1 SDF4 SDHD SDR39U1 SEC22B SEC63 SELENOP SELENOW SERPINB6 SERPINE2 SERPINH1 SESTD1 SETD2 SETD5 SF1 SF3A3 SF3B3 SFRP1 SFRP2 SFSWAP SFT2D1 SFT2D2 SGSM2 SGTA SHMT2 SHOC2 SINHCAF SIPA1L2 SKA2 SKIC8 SLC20A1 SLC22A17 SLC25A11 SLC25A26 SLC25A29 SLC25A33 SLC25A39 SLC25A4 SLC2A1 SLC2A4RG SLC38A2 SLC39A1 SLC39A3 SLC39A6 SLC43A2 SLC44A1 SLC6A8 SLC7A11 SLC7A6OS SLF2 SLIRP SLTM SMAD1 SMAD2 SMAD4 SMARCA4 SMARCB1 SMARCC1 SMARCD1 SMARCE1 SMC5 SMG1 SMIM10L1 SMIM14 SMIM20 SMIM29 SMIM30 SMNDC1 SMS SMURF2 SNAPIN SNRNP27 SNRNP40 SNRNP70 SNRPA SNRPA1 SNRPD2 SNRPN SNX5 SOCS2 SORBS2 SOX1 SOX3 SOX4 SOX5 SP3 SPAG7 SPART SPATS2L SPECC1 SPG7 SPIN1 SPNS1 SPOP SPPL3 SPSB3 SPTAN1 SPTLC1 SPTSSA SQLE SQSTM1 SRA1 SRGAP1 SRP54 SRPRB SRSF6 SRSF7 SS18 SSBP4 SSR1 SSR2 SSR4 SSRP1 SSU72 STARD3 STARD7 STK4 STMN3 STRBP STT3A STT3B STX18 STX6 STX7 SUCLA2 SUCO SUDS3 SUGT1 SULF2 SUN1 SURF1 SVIP SYNE1 SYNRG SYS1 SYT1 SYT11 SZRD1 TADA3 TAF10 TAF13 TAF1B TAF9 TANK TARS3 TASOR2 TAX1BP1 TBC1D15 TBC1D16 TCEA1 TCEAL3 TCEAL8 TCF25 TCF3 TCF7L1 TCF7L2 TCIM TCTN1 TECR TENT5A TERF1 TERF2IP TFDP2 THAP5 THOC2 THOC7 THRA TIMCC TIMM10 TIMM17B TIMM22 TIMM44 TIMM9 TIMMDC1 TIMP2 TLE5 TM2D2 TM2D3 TM9SF3 TMCC1 TMCO1 TMED3 TMED7 TMED9 TMEM106B TMEM11 TMEM126B TMEM131 TMEM132A TMEM160 TMEM165 TMEM18 TMEM203 TMEM218 TMEM219 TMEM231 TMEM237 TMEM256 TMEM259 TMEM35A TMEM41B TMEM68 TMEM9B TMF1 TMOD2 TMPO TMTC2 TNFRSF10B TNIK TNKS2 TNPO2 TNRC6B TOB1 TOMM7 TOP2B TOX3 TPD52L2 TPGS1 TPM1 TPM3 TRA2A TRAP1 TRAPPC3 TRAPPC6A TRIM27 TRIM28 TRIM37 TRIM44 TRIM5 TRIM8 TRIP11 TRMT10C TRMT11 TRMT112 TRMT13 TRPC4AP TRUB2 TSLIG1 TSLIG2 TSLIG3A TSNAX TSPAN14 TSPAN18 TSPAN5 TSPYL4 TSR2 TTC1 TTC17 TTC5 TUBA1A TUBB TUT4 TWF1 TXN TXNDC17 TXNL1 TXNRD1 UBA3 UBA5 UBA52 UBAC2 UBE2B UBE2D1 UBE2D2 UBE2D3 UBE2G2 UBE2L6 UBE2Q2 UBE2S UBE2Z UBL3 UBLCP1 UBN1 UBQLN1 UBTD2 UBXN4 UBXN7 UFL1 UFSP2 UNC119 UNG UQCC2 UQCR11 UQCRB UQCRC1 UQCRQ URM1 USE1 USP34 USP9X UTP18 UTP6 VAPA VAPB VBP1 VCAN VCL VDAC2 VEGFB VEPH1 VGLL4 VMA12 VPS37B VPS4A VTA1 VTI1B WAPL WASF2 WASL WBP11 WDR12 WDR33 WDR82 WEE1 WHR1 WTAP XPC XPNPEP3 XRN1 XRN2 YAF2 YES1 YIF1A YJU2B YKT6 YLPM1 YME1L1 YTHDC1 YWHAG YWHAH YY1 ZBTB18 ZBTB20 ZC3H6 ZC3H7A ZCCHC10 ZCCHC3 ZCRB1 ZDHHC4 ZEB1 ZFAND3 ZFP36L1 ZFP36L2 ZFPM1 ZFTRAF1 ZMAT2 ZMAT3 ZMAT5 ZMYM5 ZNF117 ZNF138 ZNF146 ZNF219 ZNF260 ZNF292 ZNF3 ZNF322 ZNF358 ZNF431 ZNF493 ZNF618 ZNF622 ZNF655 ZNF706 ZNF738 ZNF75A ZNF770 ZNHIT6 ZNRF1 ZSWIM6 ZYX

Column: 41467_2022_34005_MOESM4_ESM.xlsx-Fig4c_7b_14-ASC_OTAU_VEHICLE_14_DIV3D_DIFFERENTIAL_GENE_EXPRESSION_RESULTS; 41467_2022_34005_MOESM4_ESM.xlsx-Fig4c_7b_14-Unnamed_6
Genes (690): AAMP ABCE1 ACAT2 ACBD3 ACBD5 ACIN1 ACKR3 ACO2 ACSL3 ACTR2 ADISSP ADNP AFG3L2 AHCY AIMP1 AKAP11 AKR7A2 ANK3 ANKIB1 ANKRD17 AP1AR AP3D1 APBB2 APRT ARF5 ARFGAP3 ARGLU1 ARHGEF40 ARHGEF9 ARK2C ARL14EP ARL8B ATAD1 ATP5F1C ATP6V0A1 ATXN7L3B AZI2 BABAM1 BACH1 BAG5 BAG6 BAZ1B BCAN BCCIP BICD1 BLCAP BRD1 BRD2 BRD8 BRD9 BTBD10 BTBD17 BTF3 BTG2 BZW1 C9orf72 C9orf78 CALM1 CAMSAP1 CANX CAPN7 CAPRIN1 CBL CCDC47 CCDC50 CCDC6 CCDC82 CCNG2 CCNL2 CCNY CCPG1 CCSER2 CD81 CDC16 CDC42 CDC42BPA CDC42BPB CDC50A CDK12 CDKN2AIP CDS2 CDV3 CEBPZ CELF2 CEMIP2 CEP170 CFAP97 CGGBP1 CHAMP1 CHCHD3 CHD2 CHD8 CHORDC1 CIAO1 CKS1B CLCN3 CLIC1 CLN5 CLPTM1L CNPY2 COA1 COA5 COMMD4 COMT COPS3 CORO1B COX17 CPNE3 CRCP CROT CSKMT CSPG5 CSRNP3 CTDNEP1 CUEDC2 CUL2 CWC22 CYB5A CYB5B CYB5R3 CYC1 CYTH2 CZIB DBF4 DCBLD2 DCP2 DDAH1 DDB1 DDX17 DDX24 DDX39B DDX3Y DDX42 DESI2 DHX29 DIO3 DIPK1B DIS3 DKK3 DMAC2 DMAC2L DMTF1 DNAAF4 DNAJB1 DNAJC10 DNAJC2 DNM1L DNTTIP1 DOCK7 DPH3 DPYSL3 DR1 DTD1 DTYMK DUSP12 EEF1D EIF2AK1 EIF2S2 EIF3G EIF3J EIF3L EIF4G2 ELMOD2 ELOF1 EMC4 ENHO ENO1 EPB41 EPN2 ERCC1 ERLIN2 ERV3-1 ETF1 EXOC1 EXOSC6 FABP7 FAF2 FAM120AOS FAM181A FAM219B FAM76B FAM89A FARP1 FASN FASTK FBXL5 FBXW11 FBXW7 FDPS FGFR1OP2 FHL1 FIBP FKBP1A FKBP8 FMN2 FNBP1L FNDC3A FSAF1 FUBP1 FUNDC2 FXR1 FZD2 G3BP2 GAN GAP43 GATM GET3 GLRX3 GLYR1 GNG2 GNPAT GOLGA2 GOLGA3 GOLIM4 GPAA1 GPATCH11 GPATCH2 GPC2 GPCPD1 GPS1 GRB2 GRIPAP1 GSPT2 H4C3 HBS1L HDGF HDHD2 HEXIM1 HLTF HMG20B HMGA1 HNRNPA1 HNRNPAB HP1BP3 HRAS HS6ST1 HSD17B10 HSD17B4 HSDL1 HSPA13 HSPA1B HSPB1 HTATSF1 IARS2 ID2 IFNAR1 IFNGR1 IGFBP2 IK INA IREB2 IRX2 JAK1 JAKMIP2 KARS1 KAT6A KAT6B KDM1A KHDC4 KIAA0232 KIAA0586 KIAA1191 KIAA1586 KIDINS220 KIF2A KIF5C KIN KLF3 KLHL23 KLHL28 KLHL5 KNOP1 KPNA1 LARP4 LARS1 LEO1 LIMA1 LIN7C LITAF LMAN2 LMNA LNPK LRCH3 LRIG1 LRP1 LYRM2 LZIC MAGI1 MANBAL MAP1A MAP2K2 MAP4 MAP4K5 MAP6 MASP1 MAT2A MAZ MBTPS1 MCFD2 MCL1 MDFI MDM2 MEA1 MED13 MEIS3 MESD METAP2 METRN METTL16 MGST1 MIF MLLT1 MMADHC MOB1B MPG MPHOSPH6 MPST MPV17 MRFAP1L1 MRPL12 MRPL4 MRPL45 MRPS25 MRPS31 MRPS5 MRPS9 MSANTD4 MSL1 MT-ATP6 MT-CO3 MT-CYB MT-ND1 MT-ND3 MT-ND4L MT2A MTHFD2L MTIF3 MTPN N4BP1 N4BP2L2 NAP1L3 NAPG NDUFA11 NDUFAF3 NDUFS1 NECAP2 NEFL NELL2 NFAT5 NFE2L1 NHLRC3 NIPA2 NIT2 NKAIN4 NKX6-2 NLRP1 NME4 NOP53 NOPCHAP1 NOVA1 NPEPPS NRBF2 NREP NRP2 NSD1 NUDC NUDT3 NUFIP2 NUP50 OBI1 ODF2L OGA ORAI2 PABPN1 PAFAH1B2 PAK2 PAXBP1 PBRM1 PCDH8 PCDHB2 PCDHGB6 PCSK1N PDCL PDCL3 PEF1 PEG10 PEX10 PFDN6 PGAP1 PGLS PHACTR4 PHB2 PHF6 PHGDH PHLPP1 PIH1D1 PJA2 PKIA PKN2 PLCG2 PLGRKT PLK2 PLTP PMF1 PNPLA8 PNRC1 POLE3 POLE4 POLR2A POLR2D POR POU3F4 PPA1 PPFIA1 PPID PPIP5K2 PPM1K PPP1CA PPP1R11 PPP1R9A PPP2R3A PPP3CB PPP4C PRDX4 PREPL PRKAR2B PRKRIP1 PRNP PRP4K PRRC2A PRRC2B PRRC2C PRTFDC1 PSAP PSD3 PSIP1 PSMD12 PSRC1 PTPN11 PTPRZ1 PTTG1IP PURB QSER1 R3HDM2 RAB14 RAB21 RAB8B RALGPS2 RANBP6 RARS2 RB1 RBFOX2 RBM22 RBM33 RBM4 RERE RESF1 RFNG RFXANK RIMKLB RIMOC1 RIOK3 RMDN1 RMP64 RNF11 RNF130 RNF169 RNF19A RNF20 RNF8 RNMT RNPC3 RPL19 RPL23A RPL4 RPS3 RPS6 RRAGB RRP7A RSRP1 RTL8C RUFY2 SACS SAFB SALL1 SAMM50 SBK1 SCAMP1 SCARB2 SCG3 SCO1 SCOC SCRN1 SDCCAG8 SEC22B SEC31A SEC62 SECISBP2L SELENOF SERINC1 SETD2 SFT2D1 SGCB SH3BP4 SH3GLB1 SHOC2 SIKE1 SLC16A9 SLC25A1 SLC25A4 SLC25A5 SLC35B1 SLC39A10 SLC39A3 SLC39A6 SLC44A1 SLC4A7 SLC5A3 SLC75A1 SLC7A6OS SMAD5 SMARCD1 SMARCE1 SMC1A SMIM15 SMNDC1 SMOC1 SMU1 SND1 SNRNP40 SNRPA SNRPC SNRPN SOCS4 SORT1 SOX21 SPAG9 SPAST SPATA6 SPEN SPSB3 SRFBP1 SRP54 SRRM1 SRSF8 SSNA1 STAU1 STMN1 STMN2 STOML2 STRN3 STT3B STX7 SUCLA2 SUCO SUDS3 SUPT16H SYAP1 SYNC SYT11 SZRD1 TAF13 TAF1D TARS3 TAX1BP1 TCEA1 TCF4 TCF7L2 TDG TERF2IP TET1 TET2 THAP2 THAP5 TIPRL TM7SF2 TMED5 TMED9 TMEM167B TMEM183A TMEM218 TMEM263 TMEM41B TMEM60 TMEM67 TMF1 TMOD2 TMOD3 TMPO TMX4 TNKS TOMM22 TOR1AIP2 TOX4 TP53INP1 TPGS1 TPM3 TPRKB TRAPPC6A TRIM37 TRIM5 TRIM73 TRIQK TRMT11 TRNT1 TSEN15 TSEN34 TSLIG2 TSLIG3A TSPYL4 TSR1 TTC14 TTYH1 TUBB2B TUBGCP4 TULP4 TUT4 TXNRD1 UBAC2 UBE2G2 UBE2S UBE2W UBQLN1 UBQLN2 UBR2 UBTD2 UCHL1 UFD1 UFM1 UQCC2 USP10 USP14 USP3 USP46 USP48 UTP6 VAT1 VCAN VHL VIM VPS13C VPS35 VPS51 VPS53 VPS72 WASF1 WASHC4 WBP11 WDR18 WDR48 WDR82 WNK1 WNK3 WNT7A XBP1 XRN1 YBEY YWHAB YWHAG YWHAH YWHAZ ZBTB35 ZBTB37 ZBTB41 ZC3H15 ZC3H6 ZC3H7A ZC3H8 ZFC3H1 ZFPM1 ZFYVE16 ZNF106 ZNF117 ZNF138 ZNF219 ZNF226 ZNF358 ZNF397 ZNF431 ZNF451 ZNF562 ZNF608 ZNF609 ZNF664 ZNF680 ZNF704 ZNF708 ZNF770 ZNF791 ZRANB1

Column: 41467_2022_34005_MOESM4_ESM.xlsx-Fig4c_7b_15-ASC_OTAU_PU_14_DIV3D_DIFFERENTIAL_GENE_EXPRESSION_RESULTS; 41467_2022_34005_MOESM4_ESM.xlsx-Fig4c_7b_15-Unnamed_6
Genes (450): AAMP ABCC9 ABT1 ACTL6A ACTN4 ACVR2B ACYP2 ADAM17 ADGRG1 ADGRL2 ADISSP AHI1 ALDH6A1 ANAPC16 ANKRD26 ARF5 ARHGAP35 ARID1B ARID5B ARK2C ARL2BP ARL5B ARMC8 ASCC3 ATAT1 ATF4 ATP1B2 ATP5ME ATP6V1C1 ATRAID AUTS2 BABAM1 BAX BAZ1B BCAN BEX2 BFAR BICD1 BLOC1S1 BLOC1S6 BMPR2 BOD1L1 BZW2 C15orf40 C1orf198 CADM2 CADM4 CAMK2D CAMK2N1 CBL CCDC112 CCDC137 CCDC144A CCN1 CCN2 CCNB1IP1 CCND1 CCNL1 CCNY CCP110 CDC26 CDC34 CDKN1C CENPV CEP89 CFAP126 CFAP298 CFAP68 CGGBP1 CHMP1B CHMP4A CIMAP3 CITED2 CKAP4 CLU COG2 COQ9 COX7B CSKMT CTNND1 CTSD CTTNBP2NL CXXC5 DCAF5 DCLK2 DDT DDX18 DDX27 DDX39A DDX3Y DEGS1 DERL1 DHX38 DIXDC1 DPM3 DTX4 EDIL3 EDNRB EFCAB14 EFNB2 EGR1 EHMT1 EIF3J EIF3L EIF4G1 EMC8 EN2 ENHO EP400 EPN2 EPS8 ERCC6L2 ERV3-1 EZR FAHD1 FAM107B FAM161A FAM181A FAM181B FAM3C FANCF FBXL5 FBXW7 FNIP1 FOS FRMD4A FRYL G2E3 GANAB GCC2 GDF11 GDI1 GID8 GJA1 GLMN GOLGA3 GPATCH2 GRID2 GRN GTF2H2 H1-2 H2AX H2AZ2 HAX1 HDDC2 HDIP1 HES6 HIF1A HMGB2 HMGCS1 HMGXB3 HNRNPR HPS4 HSPA4L HSPB1 HSPH1 IDH3B IER5 IFI27L2 IFNAR1 IGDCC3 IGFBP2 IMMT IMPACT INTS10 INTS6 IPO5 IRF2BPL ITGB8 JAM2 JUN JUND KCNQ2 KDSR KGD4 KIF1A KIF9 KIFBP KLF13 KLHL24 KLHL5 KMT2B KPNA1 LAMA1 LAMA4 LBR LFNG LGR4 LHFPL6 LIAS LITAF LMO4 LRRC17 LRRC7 LRRIQ1 LRRN1 LSM10 LUZP2 LYPD1 LYRM2 MAF1 MAGI1 MAML2 MAP1A MAP2K6 MAP4 MAPK8IP1 MASP1 MBD4 MBTD1 MBTPS1 MCUR1 MED21 METTL2A METTL5 MGST1 MICOS10 MICOS13 MICU1 MIEN1 MIF MLC1 MLLT1 MLLT3 MOK MPC1 MRPL14 MRPL44 MRPS22 MRPS25 MRPS27 MSH2 MSH6 MT2A MTAP MTMR4 MTMR9 MTTP MXI1 MXRA7 MYL12A N4BP1 NAA25 NAE1 NAP1L1 NAP1L3 NAV2 NBAS NCALD NCK2 NCKAP5 NDUFA11 NDUFA3 NEDD4L NES NFATC2IP NFIB NHLRC3 NMD3 NOL11 NOVA1 NPDC1 NPHP1 NRXN1 NSMCE3 NUAK1 NUCB2 NUDT12 NUDT5 NUP54 NUP58 OAT OLA1 PAAF1 PAX6 PAXX PCDH10 PCDH7 PCDH9 PCLO PCSK1N PDE1A PDE4D PDZD8 PEA15 PEG10 PET100 PEX2 PHC2 PHF21A PHYHIPL PIBF1 PICALM PLPP3 PLRG1 PLTP PNPLA8 POLK POLR2L POLR3A PPDPF PPM1B PPP2R2B PRDX4 PREX1 PRKDC PRMT2 PRSS23 PSMF1 PSMG4 PTN PTPN12 PTPRZ1 PUS7L RAB9A RAI14 RANBP2 RAPGEF2 RBM6 RBMX2 RCN1 REEP3 REV3L RFK RFNG RND3 RNH1 RPL17 RPS10 RPS27L RPS29 RPS4X RRAGD RRP7A RSBN1 RUFY1 SACS SAFB SAT1 SCG3 SDC2 SEMA6A SENP7 SF3A1 SFRP1 SFRP2 SGCB SH3BP4 SHROOM3 SINHCAF SKIL SLC25A26 SLC25A37 SLC2A1 SLC35B1 SLC38A2 SLC39A1 SLC3A2 SLC44A2 SLC7A11 SLF2 SMAD1 SMARCC1 SMIM30 SNAPC3 SNAPIN SNN SNRPN SNX4 SOCS2 SOX1 SOX3 SOX4 SPATA33 SPATS2 SPATS2L SPCS3 SQSTM1 SRP72 SSX2IP STMN3 STRBP STX7 SUGP2 SUPT6H SYBU SYT11 TAF1B TAF1D TBC1D16 TCF25 THOC7 THRA TIMCC TM2D1 TMEM170A TMEM223 TMEM231 TMX1 TNRC6A TOB2 TP53 TPM1 TPM4 TRIM27 TRIM5 TRIM73 TSC1 TSPAN31 TUBA1B TUBB2A TXN TXNIP UBAP2 UBR2 UCHL1 UFD1 UFL1 UQCC2 UQCC6 UQCR11 UQCRQ USE1 USP10 USP15 UTP3 VIM VPS13C WASF3 WDR45B WNT5A YAE1 YIF1A YTHDC2 YTHDF2 ZBTB16 ZBTB20 ZCRB1 ZMAT3 ZNF268 ZNF426 ZNF521 ZNF536 ZNF561 ZNF562 ZNF605 ZNF793 ZNF92 ZSCAN18 ZSWIM6

Column: 41467_2022_34005_MOESM4_ESM.xlsx-Fig4c_7b_16-ASC_OTAU_VEHICLE_7_DIV3D_DIFFERENTIAL_GENE_EXPRESSION_RESULTS; 41467_2022_34005_MOESM4_ESM.xlsx-Fig4c_7b_16-Unnamed_6
Genes (444): ABAT ACAA2 ACBD5 ACTR10 ADGRV1 ADSS2 AFF4 AGO1 AGO3 AHI1 AKR1B1 AKT1 AKT3 ANKRD10 ANKRD26 ANKRD6 AP1S2 ARF5 ARHGAP35 ARID1A ARIH2 ASF1A ASPH ATF4 ATF6B ATF7IP ATM ATP5ME ATP5MK ATP6V1D BCAT1 BICD1 BMS1 BOD1L1 BRD2 BRD3 BRD8 BRD9 BZW2 C1D C9orf78 CA2 CACYBP CASK CCDC6 CCDC85B CCNG2 CDC123 CDC73 CDK13 CDK5RAP2 CECR2 CELF1 CEP68 CEP95 CFAP298 CFAP68 CHCHD10 CHCHD3 CHD6 CHD9 CHTOP CITED2 CKS1B CLCN3 CLIP1 CNIH1 CNN2 CNOT4 CNP CNPY2 COA6 COIL COMMD10 COPS9 COX7A2 COX7C COX8A CRABP1 CREBBP CRISPLD1 CSNK1D CSNK2A1 CTTN CXADR DAP3 DARS1 DDIT3 DDX17 DDX18 DDX49 DENR DLD DNAJB1 DNM1L DPH5 DPM3 DRAP1 DST DTYMK DUSP12 DUSP16 ECI1 EDNRB EEA1 EGR1 EIF3I EIF3K EIF4A1 EIF4G1 EIF6 ELOVL6 ELP5 EMC7 EMC8 EMD EPC2 ERLEC1 ETFA ETFB EXOC7 F2R FAM107B FAM171A2 FAT1 FAT3 FBXO11 FEZ2 FGD4 GADD45A GDI1 GMPR2 GNB1 GPATCH2L GPATCH8 GPC2 GPM6A GPS1 GRIPAP1 GTPBP4 H1-3 H4C3 HAT1 HDDC2 HELLS HERC2 HINT2 HM13 HNRNPUL1 HOOK3 HPS4 HSD17B4 HSPA1B HSPB1 HSPH1 ID2 IFRD1 IFTAP IMMP1L INTU IREB2 ITFG1 ITGB1 IVNS1ABP JAKMIP2 JUNB KATNBL1 KIAA1143 KIAA1958 KIF1A KIF2A KIF3A KLHL23 KNOP1 KPNA2 KTN1 LAMA4 LFNG LIMA1 LMAN2 LMO3 LRIG1 LRPPRC LRRC4C LTAP1 LUC7L2 LYPD1 MACF1 MANBAL MAP2 MARK3 MDM2 MED19 MED6 MESD METAP2 MIF MOB4 MRPL12 MRPL32 MRPL54 MRPS30 MRPS5 MSL1 MT-ATP6 MT-ATP8 MT-CO2 MT-CO3 MT-ND1 MT-ND3 MT-ND4 MT-ND4L MT-ND5 MT1X MT2A MTFR1L MTIF3 MXI1 MYCBP2 MYCL MYG1 MYL12A N4BP2L2 NAV2 NBAS NBEAL1 NDUFA1 NDUFA3 NDUFB1 NDUFB8 NDUFC1 NEO1 NFIB NHLRC3 NICOL1 NOB1 NOC3L NOP53 NRCAM NRDC NRIP1 NSD1 NSMCE3 NSRP1 NT5C NUCB2 NUDT1 ODF2L OGA PANK3 PARL PAXBP1 PCSK1N PDCD6IP PDE4B PET100 PHACTR4 PHB2 PHF20 PHF5A PHKB PKM PLEKHA5 PNKD POLE3 POLR2K POLR2L POU2F1 PPP4R3B PRELID1 PRMT2 PRP4K PRPF8 PRRC2B PSAT1 PSMA2 PSMB3 PSMC2 PSRC1 PTP4A1 PTPN11 PTPRA PTPRD PTPRZ1 PUM3 R3HDM1 R3HDM2 RAB22A RAB8B RB1 RBBP6 RBFA RBM28 RBM4 RBMX REEP5 RER1 RERE RFX3 RGMB RNF115 ROMO1 RPL12 RPL23 RPL26 RPL31 RPL34 RPL36 RPL37 RPL37A RPL38 RPL39 RPLP2 RPRD1A RPS10 RPS21 RPS26 RPS27 RPS28 RPS29 RSPRY1 RUVBL2 SACS SAMM50 SCO1 SDCCAG8 SDF4 SEC62 SECISBP2L SEL1L SELENOS SEMA6A SESN3 SETBP1 SETD5 SH3GLB1 SHOC2 SHPRH SIVA1 SKIC3 SLC25A26 SLC2A1 SLC30A9 SLC4A7 SLIRP SMAD5 SMARCD1 SMARCE1 SMC5 SMIM14 SMOC1 SNRPA1 SON SOX4 SOX5 SPAG9 SPG7 SPTSSA SRGAP3 SSBP3 STAU1 STK4 STMN2 STOML2 STOX2 SUGP2 SURF2 SYNRG SYT1 SYT11 SZRD1 TAF11 TAGLN3 TCAF1 TCEAL9 TCF25 TCF7L1 TCTN3 TDG TEAD1 TECR TENM2 TGIF1 TLE1 TLE4 TMEM126A TMEM147 TMEM258 TMF1 TNKS TNRC6A TNRC6B TRIAP1 TUBA1B TUBB2A TUBB4B TUT4 TXNRD1 UBA6 UBAC1 UBE2G2 UBXN7 UFSP2 UPF2 UROD USF2 USP11 USP15 USP3 USP34 USP7 UTRN VANGL2 VAT1 VCAN VMP1 VPS36 VPS4B WASF2 WSB1 XIAP XPC XRCC6 YARS1 YIPF4 YTHDC1 YWHAG YWHAH ZBED11 ZBTB20 ZFHX3 ZFYVE16 ZMIZ1 ZMYM2 ZNF106 ZNF148 ZNF302 ZNF43 ZNF532 ZNF580 ZNF608 ZNF609 ZNF644 ZRANB2
